Paper: PMC10864427 (part 1 of 3)
Gene lists read by software from the paper's tables and supplementary files (Rummagene). Names were converted to human gene symbols, whatever the organism studied; row order is not kept.

Column: 262_2024_3627_MOESM3_ESM.pdf-0-Gene_name
Genes (6): ADGRL1, ALKBH6, GAA, LSR, PARP1, SEC14L2

Column: 262_2024_3627_MOESM5_ESM.pdf-0-Gene_name
Genes (29): A1CF, A4GALT, AASDH, ABCA10, ABCA13, ABCA6, ABCA8, ABCC6, ABCG1, ABCG2, ABHD11, ABHD17B, ABL2, ACADM, ACADSB, ACAP3, ACBD6, ACCS, ACOT12, ACP2, ACP4, ACSBG1, ACSL6, ACTL7A, ACTN2, ACTR2, ACTR3B, ACTR5, ACTR8

Column: 262_2024_3627_MOESM5_ESM.pdf-0-Gene_ID
Genes (31): A1CF, A4GALT, AASDH, ABCA10, ABCA13, ABCA6, ABCA8, ABCC6, ABCG1, ABCG2, ABHD11, ABHD17B, ABL2, ACADM, ACADSB, ACAP3, ACBD6, ACCS, ACOT12, ACP2, ACP4, ACSBG1, ACSL6, ACTL7A, ACTN2, ACTR2, ACTR3B, ACTR5, ACTR8, LOC128125816, LOC400499

Column: 262_2024_3627_MOESM5_ESM.pdf-1-Gene_name; 262_2024_3627_MOESM5_ESM.pdf-1-Gene_ID
Genes (46): ACVR2A, ADA2, ADAM12, ADAM23, ADAM28, ADAM29, ADAM8, ADAMTS12, ADAP1, ADARB2, ADCY1, ADCY10, ADCY4, ADCY5, ADCY9, ADD2, ADGRD1, ADGRF1, ADGRL1, ADGRL3, ADK, ADNP, ADORA1, ADRA2A, AEBP1, AFAP1, AFAP1L1, AFDN, AFF2, AFF4, AFTPH, AGA, AGAP1, AGAP2, AGFG1, AGFG2, AGO4, AGT, AHCY, AHCYL2, AHI1, AHNAK2, AJUBA, AKAP13, AKAP17A, AKAP8

Column: 262_2024_3627_MOESM5_ESM.pdf-2-Gene_name; 262_2024_3627_MOESM5_ESM.pdf-2-Gene_ID
Genes (40): AKR1B15, ALDH7A1, ALDH9A1, ALK, ALMS1, ALPI, ALPK3, AMER3, AMOTL2, AMPD3, AMPH, ANAPC5, ANAPC7, ANGPT4, ANGPTL3, ANK1, ANK2, ANK3, ANKEF1, ANKH, ANKRD44, ANKRD52, ANKRD6, ANKS1A, ANXA1, ANXA11, AP2M1, AP3B2, AP3M1, AP3M2, AP4E1, APAF1, APC, APLP1, APP, AQP2, ARFGEF1, ARFGEF3, ARHGAP15, ARHGAP19

Column: 262_2024_3627_MOESM5_ESM.pdf-3-Gene_name; 262_2024_3627_MOESM5_ESM.pdf-3-Gene_ID
Genes (42): ARHGAP26, ARHGAP28, ARHGAP39, ARHGEF11, ARHGEF33, ARHGEF40, ARL6IP1, ARMC9, ARMCX4, ARNT2, ARPC1B, ARRB1, ARRDC5, ARSH, ASAP1, ASCL4, ASPH, ASPHD2, ASPN, ATAD2B, ATAD3A, ATE1, ATF2, ATF6, ATG13, ATG16L2, ATG2A, ATG4B, ATG5, ATG9A, ATIC, ATMIN, ATP11C, ATP1A4, ATP2B4, ATP2C2, ATP5F1B, ATP5F1C, ATP6V0B, ATP6V0C, BMAL2, ODAD2

Column: 262_2024_3627_MOESM5_ESM.pdf-4-Gene_name; 262_2024_3627_MOESM5_ESM.pdf-4-Gene_ID
Genes (46): ATP6V1A, ATP6V1G1, ATP8B3, ATXN2, ATXN2L, ATXN3, AURKC, AVPR1A, B3GALT5, B3GNT5, B3GNT8, B4GALNT4, BACE2, BAHCC1, BAIAP3, BAZ1A, BBC3, BBS10, BCAS1, BCL10, BCL2L11, BCL7B, BCOR, BEST1, BHLHE41, BICDL1, BICDL2, BICRA, BLM, BLZF1, BMI1, BMPR1B, BNC1, BNIP2, BNIPL, BPIFC, BRAF, BRCA1, BRI3BP, BRMS1, BRWD1, BRWD3, BTBD18, BTD, BTF3L4, SAMTOR

Column: 262_2024_3627_MOESM5_ESM.pdf-5-Gene_name
Genes (43): BTG1, BTNL9, BUB1B, BUD23, C10orf120, C11orf96, C1QC, C1QL4, C1QTNF6, C1QTNF7, C1orf105, C1orf141, C1orf226, C1orf56, C1orf94, C20orf144, C2orf78, C4orf54, C5orf22, C7, C7orf25, C8orf34, C9orf72, CA14, CA9, CAAP1, CACNA1A, CACNA1D, CACNA1E, CACNA1F, CACNA2D1, CACNB1, CACNB4, CACNG6, CAD, CADPS2, CALB2, CALCRL, CALD1, CFAP95, FAM194C, NEBL, TOP6BL

Column: 262_2024_3627_MOESM5_ESM.pdf-5-Gene_ID
Genes (42): BTG1, BTNL9, BUB1B, BUD23, C10orf120, C11orf96, C1QC, C1QL4, C1QTNF6, C1QTNF7, C1orf105, C1orf141, C1orf226, C1orf56, C1orf94, C20orf144, C2orf78, C4orf54, C5orf22, C7, C7orf25, C8orf34, C9orf72, CA14, CA9, CAAP1, CACNA1A, CACNA1D, CACNA1E, CACNA1F, CACNA2D1, CACNB1, CACNB4, CACNG6, CAD, CADPS2, CALB2, CALCRL, CALD1, CFAP95, FAM194C, TOP6BL

Column: 262_2024_3627_MOESM5_ESM.pdf-6-Gene_name; 262_2024_3627_MOESM5_ESM.pdf-6-Gene_ID
Genes (47): CALM3, CALN1, CAMK2D, CAMSAP1, CAMSAP3, CAND1, CAPN12, CAPN15, CAPN5, CAPRIN1, CARD14, CARF, CARMIL2, CARMIL3, CASTOR1, CASTOR2, CASZ1, CATSPER2, CBFA2T2, CBX6, CC2D1A, CCDC134, CCDC136, CCDC158, CCDC171, CCDC180, CCDC184, CCDC3, CCDC30, CCDC39, CCDC6, CCDC69, CCDC7, CCDC85A, CCDC88A, CCDC97, CCER1, CCNB2, CCNC, CCNL2, CCNYL1, CCPG1, CCR6, CCT6A, CFAP263, DRC2, YJU2B

Column: 262_2024_3627_MOESM5_ESM.pdf-7-Gene_name; 262_2024_3627_MOESM5_ESM.pdf-7-Gene_ID
Genes (44): CD109, CD177, CD44, CD46, CD47, CD86, CDADC1, CDC14A, CDC20B, CDH26, CDH6, CDH8, CDHR3, CDK11B, CDK19, CDK3, CDKL2, CDKL3, CEBPB, CEBPZ, CELA3A, CENPC, CEP128, CEP162, CEP164, CEP57, CEP57L1, CEP78, CERCAM, CERS5, CERT1, CES3, CFAP100, CFAP47, CFAP65, CFAP99, CFHR3, CFL1, CFL2, CFP, CGN, CGRRF1, CHD1L, CHD2

Column: 262_2024_3627_MOESM5_ESM.pdf-8-Gene_name; 262_2024_3627_MOESM5_ESM.pdf-8-Gene_ID
Genes (49): CHD2, CHD5, CHD6, CHD7, CHD9, CHIC1, CHML, CHPF2, CHRNA1, CHRNA10, CHRNA3, CHTOP, CHURC1, CIAO2A, CIITA, CIP2A, CLCA2, CLCF1, CLCN2, CLCN3, CLCN7, CLDN4, CLEC3A, CLIP1, CLK1, CLN3, CLPB, CLSTN2, CLTC, CLTRN, CMPK2, CMTM1, CNGA3, CNKSR2, CNMD, CNN3, CNNM1, CNOT6, CNOT6L, CNPPD1, CNRIP1, CNTNAP5, CNTRL, COL11A1, COL12A1, COL16A1, COL22A1, COL24A1, IFT38

Column: 262_2024_3627_MOESM5_ESM.pdf-9-Gene_name; 262_2024_3627_MOESM5_ESM.pdf-9-Gene_ID
Genes (41): COL27A1, COL4A3, COL4A4, COL5A2, COL5A3, COL6A3, COL6A5, COL6A6, COLGALT2, COMMD2, COMP, COPG1, COPZ2, COX6A2, COX7A2L, CPS1, CR1, CRB1, CREBRF, CREG1, CRHR2, CRLF3, CRNKL1, CROCC, CRYBG3, CSAD, CSMD3, CSN1S1, CSTF3, CTBP2, CTDSP2, CTDSPL2, CTNNA1, CTNS, CTPS1, CTSH, CTTN, CTTNBP2NL, CTXN2, CUX2, CXCR5

Column: 262_2024_3627_MOESM5_ESM.pdf-10-Gene_name; 262_2024_3627_MOESM5_ESM.pdf-10-Gene_ID
Genes (45): CXXC4, CXorf38, CYBB, CYBRD1, CYP1A2, CYP2A7, CYP2C18, CYP2W1, CYP4V2, CYTH1, CYTH4, CYTIP, DAAM2, DACH1, DALRD3, DAP3, DAPK1, DARS2, DCAF6, DCBLD1, DCBLD2, DCD, DCHS1, DCLK2, DCLRE1C, DCUN1D2, DDB1, DDHD1, DDI2, DDIT3, DDIT4L, DDX11, DDX21, DDX41, DDX53, DDX56, DECR1, DEFB115, DELE1, DENND1A, DENND1B, DENND5A, DEPTOR, DGAT2L6, DGKH

Column: 262_2024_3627_MOESM5_ESM.pdf-11-Gene_name; 262_2024_3627_MOESM5_ESM.pdf-11-Gene_ID
Genes (42): DGKI, DGKQ, DGLUCY, DHRS4, DIAPH1, DICER1, DIDO1, DIP2B, DIPK2A, DIRAS3, DIS3L2, DLG1, DLGAP1, DLL3, DLX5, DMD, DMKN, DMTF1, DMTN, DMXL1, DNAAF1, DNAH11, DNAH17, DNAH5, DNAH6, DNAH7, DNAH8, DNAJB14, DNAJB6, DNAJC1, DNAJC10, DNAJC2, DNAJC30, DNLZ, DNM1, DNM3, DNMT3B, DOC2A, DOCK4, DOCK6, DOP1A, DPF1

Column: 262_2024_3627_MOESM5_ESM.pdf-12-Gene_name; 262_2024_3627_MOESM5_ESM.pdf-12-Gene_ID
Genes (46): DPP3, DPP4, DPP8, DPY19L1, DPY19L4, DPYD, DPYSL4, DRGX, DROSHA, DTD1, DTL, DUSP22, DYNLRB1, DYRK2, E2F3, E2F8, EAF2, EBF1, ECE2, ECI2, ECPAS, ECT2L, EDDM3A, EEF1A1, EFCAB6, EFHC1, EFNA5, EGFL6, EHBP1, EIF1AX, EIF4A2, EIF4E2, EIF4E3, EIF5A2, ELMO1, ELMO3, ELOVL2, EMC1, EML1, EML4, EML5, EMSY, ENPP3, EP300, EPGN, EPHA10

Column: 262_2024_3627_MOESM5_ESM.pdf-13-Gene_name; 262_2024_3627_MOESM5_ESM.pdf-13-Gene_ID
Genes (36): EEIG2, EPHB3, EPHX2, EPYC, ERAP1, ERBB2, ERBB3, ERCC4, ERCC6, ERCC8, ERG, ERICH4, ERICH6, ERLEC1, ERV3-1, ESPN, ESYT1, ETFA, ETV5, EVC, EVPL, EXOC7, EXT1, EYA3, EYS, F13B, F8, FABP1, FAIM2, FAM114A1, FAM135B, FAM13A, FAM13B, FAM162A, FAM170A, SIRAL2

Column: 262_2024_3627_MOESM5_ESM.pdf-14-Gene_name; 262_2024_3627_MOESM5_ESM.pdf-14-Gene_ID
Genes (45): ATOSB, FAM184A, FAM228B, FAM3A, FAM8A1, FASN, FASTKD5, FAT1, FBL, FBLN1, FBN1, FBRS, FBRSL1, FBXL22, FBXO4, FCAMR, FCGR3B, FCHO1, FCRL3, FCRL4, FCRL5, FCSK, FER1L5, FER1L6, FERMT1, FERMT2, FES, FGA, FGD1, FGD2, FGF3, FGFR1, FGFR2, FHAD1, FIBCD1, FIG4, FIGNL1, FKBP14, FKBP15, FKBP5, FKBP7, FLG, FLNA, SACK1A, SPATA31F1

Column: 262_2024_3627_MOESM5_ESM.pdf-15-Gene_name
Genes (38): FLNA, FLOT2, FMN1, FMNL2, FMNL3, FMO1, FNDC1, FNDC3B, FOLH1, FOS, FOXK2, FOXL1, FOXP2, FOXP4, FPGS, FRAT2, FREM2, FRMD3, FRMPD4, FRY, FRYL, FSD1L, FSIP2, FSTL1, FTCDNL1, FTO, FTSJ3, FUT4, FUT8, FXR1, FYCO1, FZD7, G3BP1, GAA, GAB4, GABRA2, GABRA3, GABRR2

Column: 262_2024_3627_MOESM5_ESM.pdf-15-Gene_ID
Genes (39): FLNA, FLOT2, FMN1, FMNL2, FMNL3, FMO1, FNDC1, FNDC3B, FOLH1, FOS, FOXK2, FOXL1, FOXP2, FOXP4, FPGS, FPGT-TNNI3K, FRAT2, FREM2, FRMD3, FRMPD4, FRY, FRYL, FSD1L, FSIP2, FSTL1, FTCDNL1, FTO, FTSJ3, FUT4, FUT8, FXR1, FYCO1, FZD7, G3BP1, GAA, GAB4, GABRA2, GABRA3, GABRR2

Column: 262_2024_3627_MOESM5_ESM.pdf-16-Gene_name
Genes (48): GAD1, GAD2, GALK2, GALM, GALNT16, GALNTL6, GALR1, GALR2, GAS2L3, GASK1B, GATA1, GATA3, GATM, GBX2, GCKR, GCNT2, GCOM1, GDA, GDF5, GDI1, GDPD1, GET1, GET3, GET4, GFM1, GFRA1, GFRA3, GGA3, GGT1, GIGYF2, GIMAP2, GIMAP5, GIMAP6, GIMAP7, GIMAP8, GINS1, GINS3, GIPC3, GJB1, GK2, GLI2, GLIPR1L2, GLIPR2, GLO1, GLP2R, GLRA3, GLRX3, GLUD1

Column: 262_2024_3627_MOESM5_ESM.pdf-16-Gene_ID
Genes (47): GAD1, GAD2, GALK2, GALM, GALNT16, GALNTL6, GALR1, GALR2, GAS2L3, GASK1B, GATA1, GATA3, GATM, GBX2, GCKR, GCNT2, GCOM1, GDA, GDF5, GDI1, GDPD1, GET1, GET3, GET4, GFM1, GFRA1, GFRA3, GGA3, GIGYF2, GIMAP2, GIMAP5, GIMAP6, GIMAP7, GIMAP8, GINS1, GINS3, GIPC3, GJB1, GK2, GLI2, GLIPR1L2, GLIPR2, GLO1, GLP2R, GLRA3, GLRX3, GLUD1

Column: 262_2024_3627_MOESM5_ESM.pdf-17-Gene_name; 262_2024_3627_MOESM5_ESM.pdf-17-Gene_ID
Genes (46): GMCL1, GMEB1, GMFB, GMNC, GMPS, GNB2, GNE, GNG7, GNGT2, GNPDA2, GOLGA1, GOLGA6L2, GOLGB1, GOLT1A, GP5, GPA33, GPAT4, GPD1, GPD2, GPHN, GPNMB, GPR160, GPR162, GPR173, GPR61, GPRC5C, GPRIN2, GRAMD4, GRHL1, GRIA1, GRIK3, GRIN2B, GRK4, GRM5, GSDMB, GSE1, GSK3B, GSS, GTF2A1, GTF2F1, GTPBP8, GUCY1A1, GYS2, H1-10, HAAO, QTMAN

Column: 262_2024_3627_MOESM5_ESM.pdf-18-Gene_name; 262_2024_3627_MOESM5_ESM.pdf-18-Gene_ID
Genes (47): H1-2, H2AC11, H2AC12, H3C12, H3C3, HAAO, HAP1, HAPLN2, HBA1, HBD, HBM, HCFC2, HDAC11, HDAC5, HDC, HDGF, HEATR3, HEATR5B, HECTD1, HECTD4, HEG1, HELQ, HELZ, HERC1, HERC3, HFM1, HGSNAT, HHEX, HIC2, HID1, HIP1, HIP1R, HIPK2, HIPK3, HIVEP2, HK1, HKDC1, HMCN1, HMGA2, HMGCLL1, HMGN2, HMX3, HNF4G, HNRNPLL, HNRNPUL2, HOXD9, HRH1

Column: 262_2024_3627_MOESM5_ESM.pdf-19-Gene_name; 262_2024_3627_MOESM5_ESM.pdf-19-Gene_ID
Genes (45): DRC9, HACL2, HRH3, HS3ST1, HS6ST1, HSD17B13, HSF4, HSPA12A, HSPA2, HSPA4L, HSPB6, HTRA1, HTT, HUWE1, IDH1, IDS, IFI6, IFIT5, IFITM10, IFRD1, IFT122, IFT140, IFT172, IFT81, IFT88, IGSF10, IGSF8, IKZF1, IKZF3, IL13RA1, IL17D, IL27, IL6ST, IL7R, IMPG2, INPP5E, INSM1, INTS13, IP6K1, IPO4, IQCB1, IQSEC2, IRAK3, IRS2, IRX5

Column: 262_2024_3627_MOESM5_ESM.pdf-20-Gene_name; 262_2024_3627_MOESM5_ESM.pdf-20-Gene_ID
Genes (48): ISL2, ISY1, ITCH, ITGA1, ITGA5, ITGA8, ITGA9, ITGB1, ITGB4, ITGB6, ITPKA, ITPR1, ITPR2, ITSN1, IYD, JAK3, JAKMIP1, JCAD, JMJD1C, JPT2, JUN, KALRN, KANK4, KAT5, KATNB1, KCNAB1, KCNC1, KCND1, KCNE4, KCNIP4, KCNJ13, KCNJ15, KCNJ4, KCNK10, KCNK9, KCNMA1, KCNMB2, KCNN2, KCNQ1, KCTD12, KCTD3, KCTD4, KCTD7, KDM2B, KDM6A, KDR, KHDC1L, KHDRBS1

Column: 262_2024_3627_MOESM5_ESM.pdf-21-Gene_name; 262_2024_3627_MOESM5_ESM.pdf-21-Gene_ID
Genes (44): KIAA0319, KIAA1549, KIAA1958, KIAA2012, KIF11, KIF13B, KIF16B, KIF19, KIF1A, KIF1B, KIF3C, KIFC3, KIT, KLB, KLC4, KLF11, KLF17, KLF3, KLHDC2, KLHL22, KLHL30, KLHL36, KLK1, KLK10, KLLN, KMT2D, KNL1, KNTC1, KPNA1, KPRP, KPTN, KRABD1, KRT17, KRT71, KRTAP19-8, KTN1, KY, KYAT3, L1TD1, L2HGDH, LAMC2, LAMP1, LAT2, LCOR

Column: 262_2024_3627_MOESM5_ESM.pdf-22-Gene_name; 262_2024_3627_MOESM5_ESM.pdf-22-Gene_ID
Genes (39): LCOR, LCORL, LCP2, LDB1, LDB3, LDLR, LEKR1, LEPR, LGALS3BP, LHPP, LIF, LIG1, LIMK1, LIN54, LIN7B, LIPE, LLGL2, LNPEP, LONP2, LOX, LPA, LPIN3, LPP, LRCH1, LRCH3, LRFN5, LRIT2, LRP1, LRP10, LRP11, LRP8, LRRC27, LRRC40, LRRC41, LRRD1, LRRN4, LSG1, LTBP1, LTBP3

Column: 262_2024_3627_MOESM5_ESM.pdf-23-Gene_name; 262_2024_3627_MOESM5_ESM.pdf-23-Gene_ID
Genes (44): LTBP4, LTF, LTK, LUC7L, LUC7L2, LVRN, LY6K, LY9, LYG1, LYSMD2, LYZL1, LZIC, LZTS2, MACF1, MAFG, MAGEE1, MAN1A1, MAP1A, MAP1LC3B, MAP2K5, MAP4, MAP4K5, MAP6, MAP7D1, MAP7D3, MAP9, MAPK8IP1, MARCHF9, MARCO, MARK2, MARK4, MASP1, MAST2, MAST4, MAT2B, MAVS, MAX, MAZ, MBD3L1, MBD6, MBOAT2, MCFD2, MCIDAS, MCM2

Column: 262_2024_3627_MOESM5_ESM.pdf-24-Gene_name
Genes (40): MCM4, MCMBP, MDGA1, MDH1B, MDK, MECOM, MED13, MED16, MED24, MEF2B, MEF2D, MEGF10, MEGF11, MEIOB, MEPE, METAP1, METRN, METTL25, MFN1, MFSD1, MFSD6, MGA, MGRN1, MID1, MIF4GD, MIIP, MLANA, MLH3, MLLT1, MLLT3, MLXIP, MMACHC, MMP1, MMP14, MMRN1, MMS22L, SLC60A2, SLC67A2, SLC68A1, SLC71A1

Column: 262_2024_3627_MOESM5_ESM.pdf-24-Gene_ID
Genes (39): MCM4, MCMBP, MDGA1, MDH1B, MDK, MECOM, MED13, MED16, MED24, MEF2D, MEGF10, MEGF11, MEIOB, MEPE, METAP1, METRN, METTL25, MFN1, MFSD1, MFSD6, MGA, MGRN1, MID1, MIF4GD, MIIP, MLANA, MLH3, MLLT1, MLLT3, MLXIP, MMACHC, MMP1, MMP14, MMRN1, MMS22L, SLC60A2, SLC67A2, SLC68A1, SLC71A1

Column: 262_2024_3627_MOESM5_ESM.pdf-25-Gene_name; 262_2024_3627_MOESM5_ESM.pdf-25-Gene_ID
Genes (44): MN1, MNX1, MOCOS, MOCS3, MOGAT3, MON2, MOV10L1, MPEG1, MPI, MR1, MRGPRX4, MROH1, MROH2B, MROH8, MRPL11, MRPL18, MRPL30, MRPS26, MRPS35, MRTFB, MT3, MTA1, MTERF1, MTFR1L, MTHFR, MTRF1L, MUC16, MUC5AC, MUC5B, MUCL1, MVB12B, MVD, MX2, MXD4, MXRA5, MYBPC3, MYBPHL, MYH14, MYH15, MYL11, MYL9, MYLK, MYO16, MYO18B

Column: 262_2024_3627_MOESM5_ESM.pdf-26-Gene_name
Genes (47): MYO1B, MYO9A, MYOF, NAA15, NAA30, NAAA, NAALADL2, NAB2, NABP1, NACAD, NAE1, NAGA, NANOS1, NAT10, NBEAL1, NBL1, NCAN, NCF1, NCKAP5, NCLN, NCMAP, NCOR1, NCOR2, NCS1, NDRG3, NDRG4, NDUFAF7, NDUFV3, NEDD4, NEK1, NEK7, NEK8, NELL2, NEUROD2, NFASC, NFIA, NGEF, NGFR, NIN, NINL, NKX6-1, NLGN1, NLGN3, NLRP5, NMRK1, NOC3L, NUCLEOLIN

Column: 262_2024_3627_MOESM5_ESM.pdf-26-Gene_ID
Genes (46): MYO1B, MYO9A, MYOF, NAA15, NAA30, NAAA, NAALADL2, NAB2, NABP1, NACAD, NAE1, NAGA, NANOS1, NAT10, NBEAL1, NCAN, NCF1, NCKAP5, NCLN, NCMAP, NCOR1, NCOR2, NCS1, NDRG3, NDRG4, NDUFAF7, NDUFV3, NEDD4, NEK1, NEK7, NEK8, NELL2, NEUROD2, NFASC, NFIA, NGEF, NGFR, NIN, NINL, NKX6-1, NLGN1, NLGN3, NLRP5, NMRK1, NOC3L, NUCLEOLIN

Column: 262_2024_3627_MOESM5_ESM.pdf-27-Gene_name
Genes (44): CIMAP1C, NOX5, NPAS4, NPBWR1, NPDC1, NPHP3, NR2F2, NR3C2, NR5A2, NRBP2, NRG2, NRL, NSG2, NSUN6, NT5C2, NT5DC4, NTMT1, NTRK1, NUAK1, NUBP1, NUDCD3, NUDT3, NUP155, NUP188, NUP205, NUP210, NUP214, NXF1, NXN, NXPE2, NYAP1, NYAP2, OAF, OASL, OBSL1, OLFM1, OMD, ONECUT3, OOSP1, OPTN, OR13C8, OR2L13, OR51B5, OR51E1

Column: 262_2024_3627_MOESM5_ESM.pdf-27-Gene_ID
Genes (42): CIMAP1C, NPAS4, NPDC1, NPHP3, NR2F2, NR3C2, NR5A2, NRBP2, NRG2, NRL, NSG2, NSUN6, NT5C2, NT5DC4, NTMT1, NTRK1, NUAK1, NUBP1, NUDCD3, NUDT3, NUP155, NUP188, NUP205, NUP210, NUP214, NXF1, NXN, NXPE2, NYAP1, NYAP2, OAF, OASL, OBSL1, OLFM1, OMD, ONECUT3, OOSP1, OPTN, OR13C8, OR2L13, OR51B5, OR51E1

Column: 262_2024_3627_MOESM5_ESM.pdf-28-Gene_name; 262_2024_3627_MOESM5_ESM.pdf-28-Gene_ID
Genes (49): OR51I2, OR52L1, OR5A2, OR5H6, OR6C68, ORMDL1, OSBPL1A, OSBPL3, OTUB1, OTUD3, OTUD4, OVOL1, OXSR1, P2RY1, PA2G4, PAFAH1B2, PAG1, PAH, PAIP2B, PAK2, PALD1, PALM, PAM, PAMR1, PANX3, PAPOLG, PAQR6, PARD6G, PARM1, PARP1, PARP8, PASK, PATL1, PATZ1, PAWR, PAX2, PAX3, PAX5, PBLD, PCARE, PCDH10, PCDH18, PCDH19, PCDHB8, PCDHGA5, PCDHGC4, PCDHGC5, PCNX2, PCNX4

Column: 262_2024_3627_MOESM5_ESM.pdf-29-Gene_name
Genes (46): PCYT1B, PDE10A, PDE4C, PDE4D, PDE6B, PDE6D, PDE9A, PDGFC, PDGFRA, PDP1, PDZK1IP1, PEAK1, PER1, PER3, PEX1, PEX11A, PFKM, PGLS, PGLYRP4, PHACTR1, PHC2, PHEX, PHF21B, PHF24, PHKB, PHLDB1, PHLDB2, PHLDB3, PI15, PICALM, PIEZO2, PIGG, PIGQ, PIK3C3, PIK3CA, PIM2, PIP5K1B, PIWIL4, PKD1L1, PKD1L2, PKD2, PKHD1L1, PKN1, PKNOX1, PLA2G4E, PLAA

Column: 262_2024_3627_MOESM5_ESM.pdf-29-Gene_ID
Genes (45): PCYT1B, PDE10A, PDE4D, PDE6B, PDE6D, PDE9A, PDGFC, PDGFRA, PDP1, PDZK1IP1, PEAK1, PER1, PER3, PEX1, PEX11A, PFKM, PGLS, PGLYRP4, PHACTR1, PHC2, PHEX, PHF21B, PHF24, PHKB, PHLDB1, PHLDB2, PHLDB3, PI15, PICALM, PIEZO2, PIGG, PIGQ, PIK3C3, PIK3CA, PIM2, PIP5K1B, PIWIL4, PKD1L1, PKD1L2, PKD2, PKHD1L1, PKN1, PKNOX1, PLA2G4E, PLAA

Column: 262_2024_3627_MOESM5_ESM.pdf-30-Gene_name; 262_2024_3627_MOESM5_ESM.pdf-30-Gene_ID
Genes (44): PLCB1, PLCB2, PLCE1, PLCL2, PLCXD1, PLD1, PLEKHA5, PLEKHG1, PLEKHG6, PLEKHH2, PLEKHJ1, PLEKHS1, PLOD3, PLPPR4, PLSCR4, PLXDC1, PLXNA4, PM20D2, PMFBP1, PMS1, PMS2, PNKP, PNMA2, PODXL2, POF1B, POLA1, POLD2, POLE3, POLR1B, POLR2D, POLR3A, POLR3H, POU2F2, PPAN, PPARGC1B, PPBP, PPFIA2, PPFIA4, PPFIBP1, PPL, PPM1L, PPP1R12B, PPP1R12C, PPP1R13B

Column: 262_2024_3627_MOESM5_ESM.pdf-31-Gene_name; 262_2024_3627_MOESM5_ESM.pdf-31-Gene_ID
Genes (47): PPP1R13B, PPP1R17, PPP1R1A, PPP1R2, PPP1R35, PPP1R9B, PPP2R2B, PPP2R2C, PPP2R2D, PPP2R5B, PPP6R3, PRAMEF1, PRAMEF20, PRC1, PRDM1, PRDM14, PRDM15, PRELID1, PREX2, PRKAA2, PRKACB, PRKCE, PRMT3, PROM1, PROM2, PROX1, PROZ, PRPF39, PRR36, PRRT3, PRSS56, PRTFDC1, PRTG, PSAPL1, PSD4, PSKH1, PSKH2, PSMB4, PSMB7, PSMD5, PSMD6, PSMD7, PSMD8, PSMG4, PSTPIP1, PTBP3, PTCD3

Column: 262_2024_3627_MOESM5_ESM.pdf-32-Gene_name; 262_2024_3627_MOESM5_ESM.pdf-32-Gene_ID
Genes (44): PTCH2, PTCHD1, PTDSS1, PTGES2, PTGS2, PTK2B, PTMA, PTPN1, PTPN13, PTPN18, PTPN4, PTPRA, PTPRB, PTPRE, PTPRH, PTPRN, PTPRN2, PTPRR, PTPRS, PTPRU, PUM2, PXDN, PXDNL, PXMP2, PXN, PXYLP1, PYGL, PYGO1, QSOX1, RAB14, RAB21, RAB35, RAB3B, RAB3C, RAB3GAP1, RAB40AL, RAB8B, RABGAP1, RABGAP1L, RABGEF1, RABIF, RAD1, RAD50, RAG1

Column: 262_2024_3627_MOESM5_ESM.pdf-33-Gene_name
Genes (48): RAN, RANBP2, RANBP3, RAP1GAP, RAP2B, RAPGEF1, RAPGEF2, RASAL2, RASGRP4, RAX2, RB1, RBCK1, RBFOX3, RBL2, RBM28, RBM46, RBMX, RBP3, RBP5, RBPJ, RBPJL, RBPMS2, RCC1L, RCHY1, RCOR2, RCOR3, RECQL5, REM1, RERG, REV3L, REXO1, RFC2, RFX8, RFXANK, RGL1, RGL3, RGP1, RGS12, RGS7, RGS7BP, RHCE, RHOB, RHOBTB3, RHOD, RIC3, RIF1, RILPL1, RIMS1

Column: 262_2024_3627_MOESM5_ESM.pdf-33-Gene_ID
Genes (49): RAN, RANBP2, RANBP3, RAP1GAP, RAP2B, RAPGEF1, RAPGEF2, RASAL2, RASGRP4, RAX2, RB1, RBAK-RBAKDN, RBCK1, RBFOX3, RBL2, RBM28, RBM46, RBMX, RBP3, RBP5, RBPJ, RBPJL, RBPMS2, RCC1L, RCHY1, RCOR2, RCOR3, RECQL5, REM1, RERG, REV3L, REXO1, RFC2, RFX8, RFXANK, RGL1, RGL3, RGP1, RGS12, RGS7, RGS7BP, RHCE, RHOB, RHOBTB3, RHOD, RIC3, RIF1, RILPL1, RIMS1

Column: 262_2024_3627_MOESM5_ESM.pdf-34-Gene_name; 262_2024_3627_MOESM5_ESM.pdf-34-Gene_ID
Genes (46): RINT1, RIPOR2, RMC1, RMDN1, RNASEH2C, RND1, RNF103, RNF14, RNF152, RNF157, RNF168, RNF182, RNF217, RNF32, RNF38, RNF40, RNF41, RNF7, ROCK2, ROPN1, RP1, RPAP2, RPGR, RPL10, RPL19, RPL22, RPL24, RPL9, RPN2, RPS19BP1, RPS23, RPS6KB1, RPS6KC1, RRBP1, RRM2B, RSPH1, RSPH10B2, RSPH9, RSRC1, RSRC2, RTCB, RTKN2, RTN2, RTN4, RUFY1, RUFY2

Column: 262_2024_3627_MOESM5_ESM.pdf-35-Gene_name; 262_2024_3627_MOESM5_ESM.pdf-35-Gene_ID
Genes (50): RUNX1T1, RUSC1, RWDD2A, RYR1, RYR2, RYR3, S100A1, S100A7A, S1PR3, SAFB2, SAG, SAT1, SATB2, SBF2, SBK1, SBK2, SBNO1, SBSPON, SCAMP2, SCAND1, SCAPER, SCGB1A1, SCLY, SCML1, SCN3B, SCNN1B, SCNN1G, SCP2D1, SCUBE2, SCYL2, SDK1, SDK2, SEC14L2, SEC16A, SEC16B, SEC23B, SEC24A, SEC63, SEM1, SEMA4D, SEMA6A, SENP2, SEPTIN10, SERF2, SERHL2, SERINC2, SERPINB13, SERPINB6, SERPINB7, SERPINB9

Column: 262_2024_3627_MOESM5_ESM.pdf-36-Gene_name; 262_2024_3627_MOESM5_ESM.pdf-36-Gene_ID
Genes (44): SESN3, SETD1A, SETD6, SETX, SF3A2, SF3B3, SFXN5, SGCE, SH2D4A, SH3BGR, SH3BP4, SH3BP5, SH3D19, SHANK2, SHC4, SHE, SHOC1, SHOX, SHOX2, SHPK, SHPRH, SHROOM2, SIGLEC10, SIN3A, SIPA1, SIPA1L3, SIX4, SIX6, SKOR1, SLAMF6, SLC10A5, SLC11A2, SLC12A2, SLC12A3, SLC13A3, SLC13A4, SLC15A2, SLC1A4, SLC1A6, SLC22A2, SLC23A2, SLC24A1, SLC25A52, SLC26A6

Column: 262_2024_3627_MOESM5_ESM.pdf-37-Gene_name; 262_2024_3627_MOESM5_ESM.pdf-37-Gene_ID
Genes (45): SLC26A9, SLC27A4, SLC27A6, SLC28A1, SLC29A4, SLC2A2, SLC2A6, SLC30A1, SLC30A3, SLC30A8, SLC34A3, SLC35A5, SLC35D1, SLC35D2, SLC35G6, SLC37A1, SLC37A3, SLC38A4, SLC39A14, SLC43A3, SLC44A3, SLC45A3, SLC46A1, SLC4A8, SLC5A11, SLC5A5, SLC66A3, SLC6A15, SLC7A11, SLC7A5, SLC7A7, SLC8A2, SLC9A2, SLCO1B1, SLCO2A1, SLCO5A1, SLF1, SLFN11, SLFN14, SLFNL1, SLITRK2, SMAD3, SMAD4, SMARCAL1, SMARCD3

Column: 262_2024_3627_MOESM5_ESM.pdf-38-Gene_name; 262_2024_3627_MOESM5_ESM.pdf-38-Gene_ID
Genes (48): AFG2A, SMC2, SMC5, SMCHD1, SMCO1, SMG1, SMG7, SMIM33, SNAP25, SNCG, SNRNP200, SNW1, SNX20, SNX21, SNX24, SNX32, SNX4, SOAT1, SORBS2, SORD, SOS1, SOX1, SP100, SP3, SP6, SPACA1, SPATA2, SPATA2L, SPATA31C1, SPATA6, SPATS1, SPCS3, SPDYC, SPECC1L, SPEG, SPG11, SPG7, SPICE1, SPIDR, SPINK14, SPINK5, SPO11, SPRY4, SPRYD3, SPSB4, SPTBN1, SPTBN2, SPTBN4

Column: 262_2024_3627_MOESM5_ESM.pdf-39-Gene_name; 262_2024_3627_MOESM5_ESM.pdf-39-Gene_ID
Genes (40): SPTSSA, SRA1, SRCAP, SRGAP3, SRPK1, SRRD, SRSF2, SRSF3, SSBP2, SSH2, ST3GAL5, STAC2, STARD9, STAT5A, STIMATE, STK33, STK38L, STK4, STOX1, STRADA, STX12, STX16, STXBP5, STXBP6, SUB1, SUCO, SULT6B1, SUPT20HL1, SUSD1, SUSD4, SV2B, SVEP1, SVOPL, SYDE2, SYN1, SYN2, SYNE3, SYNJ1, SYNJ2, SYNPO2

Column: 262_2024_3627_MOESM5_ESM.pdf-40-Gene_name; 262_2024_3627_MOESM5_ESM.pdf-40-Gene_ID
Genes (44): FASTKD4, SYT1, SYT14, SYTL4, SYVN1, SZT2, TACR3, TAGLN, TAGLN3, TAL1, TALDO1, TAOK1, TARBP1, TARS2, TAX1BP1, TBC1D1, TBC1D12, TBC1D13, TBC1D17, TBC1D19, TBC1D9B, TBCD, TBK1, TBL1XR1, TBL2, TBX2, TBX6, TBXA2R, TCAP, TCN2, TCP11L1, TCTN2, TCTN3, TDRD7, TDRD9, TEDC1, TENM1, TENM2, TEP1, TERB1, TEX14, TEX15, TEX36, TEX55

Column: 262_2024_3627_MOESM5_ESM.pdf-41-Gene_name
Genes (43): TF, TFAP2A, TFE3, TFEC, TFIP11, TFPI2, TG, TGFBR3, TGM5, THAP2, THBS1, THOC3, THOP1, THSD7A, TIGD1, TIGD3, TIGIT, TIMM17A, TIMP3, TK1, TLCD5, TLE1, TLE3, TLE4, TLE6, TLN2, TLR3, TLR8, TLX1, TM2D2, TM4SF18, TM9SF4, TMC8, TMED8, TMEFF2, TMEM106C, TMEM131L, TMEM140, TMEM151B, TMEM185B, TMEM192, TMEM200A, TMEM266

Column: 262_2024_3627_MOESM5_ESM.pdf-41-Gene_ID
Genes (45): PEDS1-UBE2V1, TF, TFAP2A, TFE3, TFEC, TFIP11, TFPI2, TG, TGFBR3, TGM5, THAP2, THBS1, THOC3, THOP1, THSD7A, TIGD1, TIGD3, TIGIT, TIMM17A, TIMP3, TK1, TLCD5, TLE1, TLE3, TLE4, TLE6, TLN2, TLR3, TLR8, TLX1, TM2D2, TM4SF18, TM9SF4, TMC8, TMED7-TICAM2, TMED8, TMEFF2, TMEM106C, TMEM131L, TMEM140, TMEM151B, TMEM185B, TMEM192, TMEM200A, TMEM266

Column: 262_2024_3627_MOESM5_ESM.pdf-42-Gene_name; 262_2024_3627_MOESM5_ESM.pdf-42-Gene_ID
Genes (44): TMEM33, TMEM39A, TMEM44, TMEM81, TMEM87A, TMOD2, TMPRSS15, TMPRSS3, TMPRSS6, TNC, TNFRSF25, TNFRSF6B, TNPO2, TNPO3, TNRC18, TNS1, TNS3, TOE1, TOPBP1, TP53, TP53TG5, TPD52, TPM3, TPR, TRAF3, TRAF3IP2, TRAF5, TRAK2, TRIM11, TRIM24, TRIM41, TRIM46, TRIM6, TRIM66, TRIM67, TRMT13, TRMU, TRPC3, TRPM3, TRPM6, TRPM7, TRPS1, TRRAP, TSC1

Column: 262_2024_3627_MOESM5_ESM.pdf-43-Gene_name; 262_2024_3627_MOESM5_ESM.pdf-43-Gene_ID
Genes (40): TSC2, TSC22D4, TSG101, TSGA10, TSHZ2, TSHZ3, TSNARE1, TSPAN32, TSPAN33, TSPEAR, TSPOAP1, TTC12, TTC13, TTC21B, TTC23L, TTC7B, TTC9, TTLL13, TTLL5, TTN, TUBA1B, TUBA4A, TUT1, TXK, TXLNG, TXNRD2, UBAP2, UBAP2L, UBASH3A, UBE2J1, UBE2K, UBE2S, UBE2V2, UBE3A, UBE3C, UBR1, UBR3, UBR4, UGT2A2, ULK3

Column: 262_2024_3627_MOESM5_ESM.pdf-44-Gene_name; 262_2024_3627_MOESM5_ESM.pdf-44-Gene_ID
Genes (42): UNC50, UNC5C, UPK1B, UQCRFS1, UROC1, USE1, USH2A, USHBP1, USP19, USP28, USP3, USP31, USP34, USP35, USP37, USP39, USP40, USP46, USP47, USP48, USP49, USP51, UTP18, UTP20, UTP23, UTP3, UXS1, UXT, VCL, VEGFC, VILL, VLDLR, VMP1, VPS13A, VPS13B, VPS13C, VPS18, VPS37D, VPS45, VPS50, VPS51, VPS72
